Source: Rummagene, which extracts columns of genes from supplementary tables. Genes are given as human symbols even where the study used another organism, and not in the table's order.

Genes (10): TLR4 OCLN CLDN3 IL1B MUC13 VCAM1 CLDN5 TNF MUC5AC MUC2
Column: main.nxml-Table_7-Unnamed_0

Genes (42): ABCG2 BECN1 CILK1 RUNX2 PLK4 ATG5 SQSTM1 RHCE VCAM1 CYP2W1 PRSS35 CLDN5 MUC2 MYOD1 OCLN FBXO32 ATG9A CLDN3 IL1B MOGAT1 MUC13 RPS6KB1 TNF MYF5 TLR4 GPR146 MYOG TCFL5 ACTB MTOR FOXO1 TRIM63 GAPDH LRRC7 PDK4 COQ10B YWHAZ YPEL5 TOMM6 MUC5AC RBPMS2 SDHA
Column: mmc1.docx-0-Gene_symbol

Genes (15): ATG5 MYOG RPS6KB1 VCAM1 TLR4 TNF MYF5 MTOR ATG9A MYOD1 TRIM63 SQSTM1 FOXO1 FBXO32 BECN1
Column: mmc1.docx-4-Unnamed_0

Genes (17): PLK4 ABCG2 GPR146 RHCE CYP2W1 CILK1 LRRC7 CRYBG3 TOMM6 COQ10B RUNX2 PDK4 MOGAT1 RBPMS2 TCFL5 PRSS35 YPEL5
Column: mmc1.docx-7-Gene_symbol

Paper: PMC12272587
